Paper: PMC9241081
Gene lists read by software from the paper's tables and supplementary files (Rummagene). Names were converted to human gene symbols, whatever the organism studied; row order is not kept.

Column: ACAMC-22-1933.nxml--Unnamed_1
Caption: **1**  Information of resveratrol’s target genesCDK4CDK6FGF2CDK7XRCC6XDHVEGFAVCAM1TRAF2TP53TNFSF10TNFRSF10BTNFRSF10ATNFTGFB2TGFB1TGFATEP1SULT1E1STAT3STAT1SREBF1SPARCSOD2SOD1SLC2A4SIRT2SIRT1SELERUNX1T1RPS6RELAPYGO1PTPN1PTGS2PTGS1PTGESPTENPRKD1PRKCDPRKCBPRKCAPRKAG2PPARGPPARAPON1PMAIP1PLAUGene Symbol (From UniProt)PLATPECAM1PAPPAODC1NTRK1NR1H3NQO1NOS3NFKBIANFE2L2NCOA2MYCMTORMRPMPOMMP9MMP2MGAMMCL1MAPK8MAPK3MAPK1MAOBLGSNKLF10JUNJAK1ITGB1IRS1IL6IL1BIL1AIL17BIL10IGF1RICAM1HSPHIF1AHGFHERC4HEL-S-89nGJA1GCH1FOXO1FOSF3EIF6EIF2S1EDN1DUOX2DDIT3CYP1B1CYP1A1CYP19A1CXCL8CTNNB1CRPCREBZFCOL2A1CFLARCDKN1ACDC42CDC2CD80CD320CD28CCR2CCNE2CCNE1CCND2CCND1CCNB1CCL2CATCASP9CASP3CA2C5ARBSGBRIC4BRCA2BRCA1BIRC5BIRC3BCL2L11BCL2L1BCL2A1BCL2BCAMBBC3BAXBAK1APAF1AKT1AHSA1AHRAGTR1ADIPOR2ADIPOR1ABCG2ABCC3AAGAB
Genes (145): CASP3, CASP9, XDH, FGF2, PRKCD, TEP1, RUNX1T1, TNFRSF10A, AHSA1, PLAU, CCND1, TGFA, LGSN, CYP19A1, GJA1, JUN, AHR, MGAM, NTRK1, CD320, PRKCA, SOD1, CD28, MPO, ITGB1, IRS1, PTEN, ICAM1, HERC4, SPARC, SREBF1, ADIPOR2, NFE2L2, IL6, HSPA5, CAT, STAT1, CDC42, BIRC3, PLAT, F3, PTGES, MMP9, CDK6, CREBZF, CYP1A1, BAX, CFLAR, RELA, MTOR, APAF1, CDKN1A, MAPK3, PRKAG2, ABCG2, TNFRSF10B, IL10, PMAIP1, SIRT2, CDK4, ODC1, BCL2A1, GCH1, PRKD1, CCL2, BSG, STAT3, FOXO1, PON1, HGF, TNFSF10, SLC2A4, CTNNB1, NR1H3, EIF6, BCL2, BRCA2, MAPK1, COL2A1, CA2, AAGAB, PPARG, BRCA1, BCAM, PTGS1, EDN1, PECAM1, FOS, BIRC5, IL1B, C5AR1, NOS3, EIF2S1, CD80, MAPK8, RPS6, BBC3, TP53, PAPPA, ADIPOR1, IGF1R, SELE, MYC, BAK1, SIRT1, DUOX2, AKT1, TNF, NQO1, VEGFA, TGFB2, SULT1E1, XRCC6, CCR2, CDK7, VCAM1, CCNB1, TGFB1, SOD2, MMP2, PTGS2, NFKBIA, PRKCB, CCNE1, IL17B, PTPN1, IL1A, JAK1, CRP, BCL2L1, NCOA2, MCL1, CXCL8, TRAF2, ABCC3, MAOB, PYGO1, CCND2, BCL2L11, KLF10, DDIT3, CYP1B1, CCNE2, AGTR1, PPARA
